Paper: PMC10811174
Gene lists read by software from the paper's tables and supplementary files (Rummagene). Names were converted to human gene symbols, whatever the organism studied; row order is not kept.

Column: fchem-11-1276052.nxml-TABLE_2-Entry_name
Genes (10): ABL1, BRD4, CCDC6, EPHB4, ESR1, FOLH1, IRAK4, NCOA4, OGT, PDCD6
